Paper: PMC4194125
Source: Rummagene, which extracts columns of genes from supplementary tables. Genes are given as human symbols even where the study used another organism, and not in the table's order.

Column: embj0033-1365-sd8.xls-TableS1D-AADAT
Genes (823): AAMDC ABCB6 ABCC5 ABCF1 ABHD11 ABITRAM ABR ACHE ACKR3 ACOT7 ACTB ACTN4 ADAM15 ADAR ADD3 ADRB2 ADRM1 AGPAT2 AKT1 ALDOA ALG3 ALKBH7 AMT AMZ2 ANKRA2 ANKRD13A ANKRD17 ANKRD49 AP1B1 AP2M1 APBB3 APC2 APEH APRT ARF4 ARFGAP3 ARHGDIA ARHGEF39 ARL6IP4 ARMC10 ARPC5L ARSA ASCL2 ASF1B ASNSD1 ASS1 ATF3 ATF4 ATP1B3 ATP2C2 ATP5F1B ATP5F1D ATP5MC1 ATP5MK ATP5PF ATP6V0C ATP6V1E1 ATP6V1H ATRIP AURKB BAG5 BAX BAZ1B BCAR1 BCL2L12 BCS1L BDH1 BEST1 BLOC1S1 BNIP3 BOD1 BRIX1 BRMS1 BTBD6 C12orf57 C1orf122 C1orf35 C1orf50 C1orf53 C20orf144 C9orf152 CACFD1 CALM3 CALML4 CAMLG CAPS CAPZA1 CASP3 CBR3 CBX2 CBX4 CCDC28B CCM2 CCN1 CCNB1IP1 CCND1 CCNDBP1 CCNE1 CCNE2 CCT6A CD320 CD63 CD81 CDC16 CDC20 CDC25A CDC25B CDC37 CDC42EP4 CDCA3 CDCA5 CDK2 CDK4 CDKN2D CDR2L CEBPA CEBPB CENATAC CENPA CENPH CEP72 CEPT1 CFL1 CHAC1 CHAF1B CHD4 CHKB CHMP1B CHMP5 CIDEB CKAP4 CKB CKS1B CKS2 CLDN15 CLDN7 CLEC11A CLIP3 CLK1 CLN6 CLTB CNIH1 CNIH2 COL16A1 COL7A1 COMMD4 COMT COQ10A COX8A COXFA4L2 CPSF3 CPTP CRACR2B CREB3L4 CREBRF CRELD1 CRELD2 CRIP1 CRIPT CRYZL1 CS CSNK1D CTBP1 CTC1 CTSC CUEDC1 CXCL12 CYP2E1 CYREN DCAF7 DCTPP1 DCXR DDC DDIT3 DDIT4 DDX28 DEF8 DEGS1 DHPS DHX33 DLL1 DLX1 DNAAF5 DNAJB2 DNAJB9 DNAJC9 DNM2 DOLK DONSON DPP3 DPY19L4 DUS3L DUSP1 DUSP2 DUSP22 DUSP28 DUT DXO DYNC2I2 DYNLRB2 E2F5 EBAG9 ECE2 ECHS1 ECSIT EEF1A1 EEF1AKMT3 EEIG1 EFNA1 EFS EIF2B5 EIF4A1 EIF4A2 EIF4G1 EIF4G2 EIF5A ELOF1 ELOVL1 EMC6 EMD EMP3 ENO3 ENTPD6 ENTR1 EPN3 ERBB2 ERGIC1 ERN1 ESPL1 ETFB EWSR1 EXO1 EXOSC10 EXOSC4 FADS2 FAHD1 FAM20B FAM219B FANCE FANCG FARP1 FASTK FASTKD4 FBL FBXL6 FBXO3 FBXO31 FBXO6 FBXW9 FCRLB FDPS FEM1A FEN1 FHOD1 FIGNL1 FJX1 FLAD1 FLNB FN3KRP FNTA FOXO3 FOXRED1 FTH1 FTL FUOM FXR2 GADD45A GALT GAMT GAPDH GARIN5A GARRE1 GATA2 GATAD2A GCN1 GDF15 GEMIN4 GET4 GLRX5 GMEB2 GMPPB GNG10 GNL3 GOLGA7 GPATCH4 GPER1 GPI GPRC5C GPS1 GPT2 GPX4 GRIN1 GRIN2C GRK6 GRPEL1 GRPEL2 GSKIP GSTK1 GTF3C6 GTPBP2 GTPBP3 GUCD1 H1-10 H2AC20 H2AC6 H2AX H2BC5 H3-3B H3C1 H4C2 H4C5 H4C8 HASPIN HAX1 HCST HDGF HERPUD1 HES4 HEY1 HIKESHI HINT2 HIRIP3 HK1 HMBS HMCES HMGB1 HMGCS2 HMOX1 HNRNPAB HPCAL1 HPN HPS6 HRAS HSBP1 HSD17B14 HSP90AA1 HSP90AB1 HSPA1B HSPB1 IARS1 ICAM1 ID1 IDH3B IDUA IER5L IMP4 IMPA2 IQCC ISOC2 ISY1 IVNS1ABP KAZALD1 KBTBD11 KCNN2 KCTD5 KHSRP KIAA0930 KIF23 KIF24 KIF2C KIFC1 KIFC2 KLC1 KLHDC9 KPNA6 KXD1 LCMT2 LCN2 LDHD LFNG LIME1 LMNB2 LRCH4 LRP8 LRRC26 LRRC45 LSP1 LTBP3 MAD2L2 MALL MAMDC4 MAN1B1 MANF MAP2K3 MAP3K6 MAP4K2 MAPK8IP3 MB MBD3 MBD6 MC1R MCAT MCM2 MCM5 MCM7 MCM8 MCRIP2 MDK MDP1 MED22 MED26 MEF2D METRNL MIA2 MIEF1 MIS12 MMEL1 MOCS2 MPDU1 MPV17L2 MPZL2 MRM3 MRPL12 MRPL19 MRPL2 MRPL23 MRPL4 MRPL40 MRPL54 MRPL55 MRPL9 MRPS17 MRPS2 MRPS23 MRPS26 MRPS34 MSMO1 MST1 MTA2 MTCL2 MTF1 MTFP1 MTHFD2 MTOR MTX1 MUC5AC MUS81 MXD3 MXD4 MYL5 NAA10 NCAPD2 NCAPH2 NDUFA11 NDUFAF3 NDUFB1 NDUFB10 NDUFS7 NELFB NFIX NFKBIA NHERF1 NHLRC3 NIBAN2 NIPA2 NMNAT2 NOL7 NOP14 NOP16 NOP56 NOS3 NOXA1 NPEPPS NR2C2AP NR2F6 NRGN NSUN5 NT5DC2 NTHL1 NUCLEOLIN NUDT14 NUF2 NUP155 NUP62 NVL OPLAH ORAI3 ORC1 OXSM P3H4 P4HTM PA2G4 PAFAH1B3 PAGR1 PAICS PAIP2 PAK4 PANK2 PAQR4 PARP3 PAXX PCCA PCNA PCSK7 PDCD10 PDCD5 PDXP PEMT PEX11B PFDN5 PFKL PFN1 PFN2 PFN4 PGAM5 PGD PGLS PHF11 PHLDA2 PHYH PI4KB PIEZO1 PIGP PIGU PIGW PIH1D1 PIM1 PITX1 PKMYT1 PLEKHG3 PLEKHG4 PLOD1 POLD3 POLE POLE3 POLR1H POLR3K POP1 PPAN PPAT PPIL3 PPM1M PPP1R16A PPP2R2D PRAC1 PRDX1 PRDX2 PRDX3 PRDX5 PRIM1 PRMT1 PRMT7 PRPF8 PRPH PRRG2 PRSS27 PSMB10 PSMB5 PSMB6 PSMB8 PSMC3 PSMC3IP PSMC5 PSMD2 PSMD8 PSME2 PSME3 PSMG1 PSMG3 PTBP1 PTMA PTPA PTPN6 PTS PUF60 PUS1 PUSL1 PYCR3 RAB17 RAB24 RAB2B RAB35 RAB8A RABGGTB RABL6 RAD9A RAI14 RALGPS1 RANBP1 RASD1 RASSF7 RAVER1 RBIS RBM14 RBM15 RBM15B RBM42 RCC1L RDH11 RECQL4 RER1 RETREG1 RFC4 RFC5 RGS11 RHNO1 RHOB RITA1 RNF13 RNF187 RNF19A RNF26 RPAIN RPL10A RPL12 RPL13 RPL15 RPL17 RPL21 RPL23A RPL26 RPL26L1 RPL29 RPL37 RPL39 RPL7 RPL7L1 RPL9 RPS12 RPS14 RPS15 RPS19BP1 RPS6KB2 RPS7 RPUSD1 RRP9 RRS1 RUSC1 RWDD3 SAC3D1 SAMD11 SAP18 SAP30L SAR1B SAXO5 SCAND1 SCNN1D SCO2 SCYL1 SDC1 SDF2 SDF2L1 SEC11C SELENOK SELENOM SELENON SERTAD3 SET SEZ6L2 SF3B6 SH2B3 SH3RF1 SHISA2 SHMT2 SIGMAR1 SIRT5 SKA2 SLC10A7 SLC19A1 SLC1A5 SLC25A1 SLC25A10 SLC25A19 SLC25A35 SLC25A39 SLC29A1 SLC2A4RG SLC2A8 SLC35A4 SLC37A4 SLC39A1 SLC3A2 SLC44A2 SLC4A2 SLC6A9 SLC75A1 SLC7A8 SLCO4A1 SMARCD2 SMIM29 SMTN SNX7 SOCS2 SOD2 SPDEF SPOUT1 SPR SPSB3 SREBF1 SRGAP2 SRSF1 SRSF2 SSRP1 STARD10 STARD7 STEAP3 STK36 STT3A STUB1 STX5 STYXL1 SWSAP1 SYTL1 TAF1C TAF5 TAF6 TAF9 TAX1BP3 TCEA2 TCTA TEAD4 TEDC1 TEDC2 TFAP2A TFDP1 TFF3 THAP1 THAP11 THAP7 THOC6 THOP1 THYN1 TIGD7 TIMM21 TIMM22 TIMM29 TIMP2 TK1 TKT TLCD3A TLCD5 TLE5 TMEM109 TMEM126A TMEM126B TMEM140 TMEM14C TMEM175 TMEM201 TMEM203 TMEM258 TMEM52 TMEM54 TMEM74B TMEM97 TNFRSF12A TNFRSF14 TNK2 TOB1 TOM1L2 TP53I3 TPI1 TPM3 TRIM28 TRIR TROAP TSACC TSC22D1 TSEN54 TSPAN31 TSPO TTC14 TTLL3 TUBA1B TUBA3C TUBA3D TUBB4B TUBG1 TUFM TXLNA TYSND1 U2AF2 UAP1L1 UBE2G1 UBE2I UBL5 UNC45A UPP1 UQCRB UQCRC1 USB1 USP1 UXT VARS1 VEGFA VIM VPS28 VPS33A VPS9D1 WARS1 WDR33 WDR46 WDR5 WDR62 WDR74 WDR82 WDR90 WDR97 WHR1 WNT10A WNT7B WWOX XBP1 XPO4 XPO7 XRCC3 YBEY YPEL3 ZBTB48 ZC3H18 ZDHHC12 ZFAND2A ZFP36 ZIC2 ZMYND19 ZNF213 ZNF302 ZNF467 ZNF511 ZNF524 ZNF581 ZNHIT1 ZSCAN9

Column: embj0033-1365-sd4.pdf-3-Gene
Genes (13): ATF3 CTH DNAJC9 ERN1 GAPDH GATA2 GDF15 ID1 ID2 ID3 IDH1 IDH2 TFF3
